Paper: PMC12884145
Source: Rummagene, which extracts columns of genes from supplementary tables. Genes are given as human symbols even where the study used another organism, and not in the table's order.

Column: etm-31-03-13077.nxml-Table_II-Gene
Genes (5): CASP1, GAPDH, GSDMD, HMOX1, NLRP3
